Paper: PMC12611768
Gene lists read by software from the paper's tables and supplementary files (Rummagene). Names were converted to human gene symbols, whatever the organism studied; row order is not kept.

Column: 41586_2025_9513_MOESM4_ESM.xlsx-ED_Fig_2-Source_Data_File_for_Extended_Data_Fig_2b
Genes (99): SOD2 ELF3 CCL20 IER3 MYC HSP90AA1 TNIP3 CD40 CCL19 PSMB9 SLC3A2 CXCL2 IRF1 SAA1 CCR7 IL12B KLF10 IL1A ALOX5 C3 GCLC CXCL3 RELB FCGRT TNFSF15 NQO1 TNFRSF9 MYB TREM1 IL10 CCR5 SPI1 HLA-B TNFRSF1B PLAU FCER2 CFB NFKBIE CD209 NFKB1 CCL2 OLR1 F11R TNF IL2RA CCL5 TP53 F3 IL6 STAT5A OPRD1 TLR2 NOD2 CCL23 EBI3 NLRP2 TFEC BCL3 CCL22 CXCL1 NFKBIA LTA CCL3 ABCA1 FTH1 DCTN4 PTGS2 ABCC6 HAMP CD48 IL1RN PTX3 B2M TNFRSF4 IL15 IL1B CD44 IL12A AR CD80 ADORA2A ZNF366 CCL1 CD83 TNFSF10 CCL17 NFKB2 IL13 PTAFR SOD1 MX1 CXCL5 IL27 TWIST1 CREB3 IRF4 IRF2 IRF7 IFNG
